Paper: PMC9530233
Source: Rummagene, which extracts columns of genes from supplementary tables. Genes are given as human symbols even where the study used another organism, and not in the table's order.

Column: 41467_2022_33509_MOESM3_ESM.xlsx-Supplementary_Data_3-Unnamed_1
Caption: aging, we analyzed transcriptomic data collected across multiple tissues from 948 humans (GTEx version 8)**1**  Supplementary Data 1-6
Genes (218): SLC17A9 COL22A1 SLC39A6 KRTAP4-6 YWHAQ C3orf70 COL5A2 KRTAP2-1 SEPTIN4 KRT31 TYW1B KCNJ8 MCM10 DOCK1 UHRF1 MT1G HAVCR2 GBA1 FAM234B MMP28 FBXW9 SNX13 CYP2J2 CST2 KRTAP4-5 LRG1 FTO STX4 CNIH3 SPSB3 KCTD6 CC2D2A PLCE1 ZNG1B DAB2 FOSB TMEM214 RNF182 MMP23B PPP1R18 CST1 SH3BGRL3 COX7A2L C2 ITGB3BP B4GALT2 CAPN12 RUFY2 LDLRAD4 PRB2 CNOT2 WFDC6 TP53I11 ATG9B GSDMB KRTAP4-11 CHMP2A KRTAP4-2 KRT81 BIRC5 SYNDIG1L BOLA2B NBPF6 ZNF253 UNC50 MXRA7 GPR137B MED17 SELENBP1 CHODL APOC4 CYFIP2 ICAM1 PLB1 SSX2IP ZFP28 AOAH GMCL1 TICRR CYSLTR1 GSC KIF23 SGCD KRT32 TACC2 PRR32 NR4A1 KRTAP2-2 EZR RASSF1 RPL22L1 FAM120AOS LPAR2 IKBIP PCID2 RPS3A ANKRD10 DHRS7B NR4A2 MYEF2 SBK1 STRADB GRP KRT35 RGS16 LIMCH1 LRRC15 EGR1 CLSTN3 PHB1 LEFTY2 ATG4D ECM1 GLA ACTR8 AR ILK SRSF1 CPSF6 PPP1CC STC2 PCK1 CEBPG ARHGEF6 RIPOR1 TRIP13 ENO1 CLSPN GNRHR NIPAL4 PTTG1 DMD H2BC15 PEX6 LMAN2L NPR1 SOX3 GATA6 PRPF3 RPE LMO3 LIMK1 MRPS35 CISD3 TAGLN GPM6A ITIH2 C4BPA KRTAP9-9 SLC5A8 ZNF133 PYCR2 NIBAN1 GGT6 NCOR2 ZNF774 POU3F4 ABCD2 ZFYVE28 FCSK TUBB RIC8B ATP2A1 LIME1 C1QBP S100A11 HMGN2 GSTT2B PMEPA1 ADORA2A COX11 ALPK1 COL4A3 GPR137 EPHA10 AMBRA1 SNAI1 CDADC1 LOC102724594 HAPLN3 RMI1 MAPK11 AFG3L2 SERPINB1 FOXP1 SCRN3 LOC102724428 FDXR KRTAP9-8 KRTAP4-4 ZRANB3 KRTAP19-5 MED21 LPAR1 BICC1 TIMP1 S100A4 LARP1B NR2C1 AXIN2 LCN1 GPT SIRAL2 BPIFB4 NUDT16L1 RPRD1A ACSM5 ALAS2 ZBTB24 VCPIP1 MRPL18 ECHDC2 SPIN1 CHI3L2 KRTAP13-2 AP2M1 SUV39H1 ACO2
